Paper: PMC6039856
Gene lists read by software from the paper's tables and supplementary files (Rummagene). Names were converted to human gene symbols, whatever the organism studied; row order is not kept.

Column: mmc16.xlsx-S4_2_Human-TE_and_placenta_markers
Caption: Supplemental Tables S4.1-S4.4
Genes (24): ABCG2, ALPG, CCKBR, CEBPA, CGA, DLX4, DNMT3L, ELF3, GATA2, GATA3, GCM1, KLF5, MAFK, MSX2, MXD1, PGF, PPARD, PPARG, PPP1R13L, TFAP2C, TFEB, TP63, TRIM28, ZNF534

Column: mmc16.xlsx-S4_2_Human-EPI_markers
Caption: Supplemental Tables S4.1-S4.4
Genes (20): ARGFX, BMP2, CRIPTO, DPPA5, ETV4, FOXD3, GDF3, IL6R, KLF17, LEFTY1, NANOG, NODAL, OTX2, POU5F1, PRDM14, SOX2, SPZ1, VENTX, ZIC3, ZSCAN10

Column: mmc16.xlsx-S4_2_Human-TE_markers
Caption: Supplemental Tables S4.1-S4.4
Genes (19): CDX2, CLDN10, CLDN4, DAB2, EFNA1, FABP3, FHL2, GATA2, GATA3, HIP1, HMGCS1, KRT18, KRT8, PLAC8, PPARG, TEAD3, TIPIN, TMEM54, TRIML1

Column: mmc16.xlsx-S4_2_Human-PE_markers
Caption: Supplemental Tables S4.1-S4.4
Genes (19): ARL4C, BMP6, CAMK2D, COL18A1, COL4A1, CTSE, FOXA2, FRZB, GATA4, GATA6, GNA13, ID2, MAP2K6, PDGFRA, PIK3R1, RSPO3, SOX17, SPARC, TM6SF2

Column: mmc16.xlsx-S4_2_Human-Genetic_markers_of_three_embryonic_lineages_expressed_in_putative_immortal_TERTpos_multilineage_precursor_cells_in_human_embryos
Caption: Supplemental Tables S4.1-S4.4
Genes (24): ARGFX, CDX2, CLDN10, DPPA5, EFNA1, ETV4, FHL2, GATA3, GATA6, GNA13, IL6R, KLF17, KRT18, KRT8, MAP2K6, NANOG, PIK3R1, PLAC8, POU5F1, PRDM14, SOX2, SPARC, TIPIN, TMEM54

Column: mmc16.xlsx-S4_2_Human-Genetic_markers_of_three_embryonic_lineages_expressed_in_human_TERTpos_embryonic_cells
Caption: Supplemental Tables S4.1-S4.4
Genes (38): ARL4C, BMP2, BMP6, CAMK2D, CLDN4, COL18A1, COL4A1, CRIPTO, CTSE, EFNA1, ETV4, FABP3, FHL2, FOXA2, GATA2, GATA3, GATA4, GDF3, GNA13, HMGCS1, ID2, IL6R, KRT18, KRT8, LEFTY1, NODAL, OTX2, PDGFRA, PIK3R1, PPARG, PRDM14, RSPO3, SOX17, TEAD3, TIPIN, TMEM54, TRIML1, ZSCAN10

Column: mmc16.xlsx-S4_3_Pan_Lineage-Genetic_markers_of_three_embryonic_lineages_expressed_in_human_TERTpos_embryonic_cells
Caption: Supplemental Tables S4.1-S4.4
Genes (46): ARGFX, ARL4C, BMP2, CAMK2D, CDX2, CLDN10, CLDN4, CRIPTO, CTSE, DAB2, DPPA5, EFNA1, ETV4, FABP3, FHL2, GATA2, GATA3, GATA6, GDF3, GNA13, HIP1, HMGCS1, ID2, IL6R, KLF17, KRT18, KRT8, LEFTY1, MAP2K6, NANOG, NODAL, OTX2, PDGFRA, PIK3R1, PLAC8, POU5F1, PPARG, PRDM14, SOX2, SPARC, TEAD3, TIPIN, TMEM54, TRIML1, VENTX, ZSCAN10

Column: mmc14.xlsx-S2_2-Epiblast_pluripotency_markers_pluripotency_regulatory_genes
Caption: Supplemental Tables S2.1
Genes (9): DPPA3, KLF5, LIN28A, MCRS1, NANOG, POU5F1, TERT, TFCP2L1, YAP1

Column: mmc14.xlsx-S2_6-Unnamed_1
Caption: Supplemental Tables S2.1
Genes (9): CDX2, CRIPTO, CXCR4, GATA4, GRB2, LIN28A, SOX2, TACSTD2, TEAD4

Column: mmc14.xlsx-S2_10-Unnamed_0; mmc14.xlsx-S12_13-Unnamed_78
Caption: Supplemental Tables S2.1
Genes (13): CD9, CXCR4, EOMES, GDF3, GRB2, KLF5, MAPK1, NANOG, PRDM14, SOX17, TEAD4, TFCP2L1, UTF1

Column: mmc14.xlsx-S12_13-Epiblast_pluripotency_markers_pluripotency_regulatory_genes
Caption: Supplemental Tables S2.1
Genes (11): DPPA3, KLF5, LIN28A, MCRS1, NANOG, POU5F1, TERT, TET1, TFCP2L1, THAP11, YAP1

Column: mmc15.xlsx-Housekeeping-Gene
Caption: Supplemental Table S3
Genes (5): ACTB, GAPDH, HPRT1, HSP90AB1, RPLP0

Column: mmc15.xlsx-Pluripotency_EPI-Gene
Caption: Supplemental Table S3
Genes (14): CRIPTO, DNMT3B, DPPA3, GDF3, LIN28A, NANOG, POU5F1, REST, SALL4, SOX2, TERT, TFCP2L1, UTF1, ZFP42

Column: mmc15.xlsx-TE-TROPHECTODERM
Caption: Supplemental Table S3
Genes (6): CDX2, EOMES, ID2, KRT7, TACSTD2, TEAD4

Column: mmc15.xlsx-PE-PRIMITIVE_ENDODERM
Caption: Supplemental Table S3
Genes (8): CXCR4, FGFR2, GATA4, GATA6, GRB2, KLF5, SOX17, SOX7

Column: mmc15.xlsx-Chromatin-CHROMATIN_REMODELING
Caption: Supplemental Table S3
Genes (18): BPTF, CBX7, DNMT1, EED, EHMT2, EZH2, JARID2, KDM3B, MBD3, MCRS1, SMARCA4, SMARCA5, TAF1, TET1, TET2, TET3, THAP11, WDR5

Column: mmc15.xlsx-OtherPathways-Regulatory_pathways
Caption: Supplemental Table S3
Genes (14): BMP4, CD9, CDKN2A, FN1, GRB7, LAMC1, LATS2, LEFTY2, LMNB1, MAPK1, MAPK3, PRDM14, WNT1, YAP1

Column: mmc15.xlsx-23genes-Unnamed_1
Caption: Supplemental Table S3
Genes (17): BPTF, CD9, CRIPTO, DNMT1, DNMT3B, EP300, EPCAM, FN1, JARID2, KDM3B, LAMC1, POU5F1, TERT, TET1, TET2, TET3, YAP1

Column: mmc15.xlsx-iMPC_Cosensus-Gene
Caption: Supplemental Table S3
Genes (841): A1CF, ABCB4, ABCC3, ABCC6, ABHD4, ABI3BP, ABTB3, ACCSL, ACSL3, ACTL8, ADAD2, ADAMTS9, ADAMTSL1, ADCK2, ADI1, ADRA2B, AFMID, AHNAK, AIF1L, AK2, AKAP19, AKR1C3, ALDH1A2, ALOX12, ALOX15, ALOXE3, ALPL, AMBP, ANKRD28, ANKRD35, ANKRD44, ANKRD6, ANKS4B, ANO6, AOAH, APC, AQP3, ARG2, ARHGAP15, ARHGAP8, ARL9, ARMC6, ASAH2, ASTL, ASXL3, ATP10D, ATP1A1, ATP1B3, ATP6AP2, ATP6V0B, ATP6V0D2, ATP6V1G2, ATP8A1, B3GNT2, B3GNT5, B4GALT6, BACH2, BASP1, BCAP29, BCL2L10, BHMT2, BICC1, BMP15, BMP6, BNC1, BOP1, BTG4, C12orf75, C1QBP, C1orf210, C2orf15, C5, C5orf47, C6orf52, CAMK1D, CAMK2A, CAPN13, CATSPER2, CBFA2T3, CCDC110, CCDC124, CCDC27, CCDC34, CCDC51, CCDC88C, CCDC9, CCDC92, CCK, CCNB3, CCND2, CCNP, CCR3, CD36, CDCA7L, CDH12, CDH17, CDH5, CDK4, CDKN2AIP, CFAP184, CFAP58, CFAP96, CHCHD2, CHCHD4, CINP, CKMT2, CKS2, CLCN4, CLEC10A, CLIP3, CLSTN2, CLTB, CMKLR1, CNBD1, CNIH4, CNN1, CNNM2, CNNM3, CNRIP1, CNTN4, CNTNAP2, COCH, COL22A1, COL5A1, COMMD7, COPZ1, CORO1B, COX4I2, CPNE4, CR2, CRABP1, CRACD, CRB3, CREB3, CREB3L2, CREB5, CRISPLD2, CRYBG3, CSF1R, CSGALNACT1, CT47B1, CTCFL, CTNNA2, CTNS, CTSB, CTSD, CTTNBP2, CUTC, CXCL14, CXXC4, CYB5R2, CYP4V2, DAB1, DAND5, DAZL, DCDC2, DCHS2, DCLK2, DCUN1D5, DDX1, DECR2, DEGS1, DEMA1, DENND10, DENR, DERL3, DES, DIRAS3, DLAT, DLC1, DLEU7, DLX1, DLX5, DMGDH, DMRTC2, DNAH10, DNAH11, DNAI7, DNAJC15, DNMT1, DOCK2, DOK2, DPF3, DPP6, DRAM2, DRC11, DSC3, DTYMK, DYNLT1, DYRK3, EBF1, EBF2, EDAR, EEF2KMT, EGF, EGFLAM, EGR2, EIF4H, ELANE, ELMO1, EME1, ENC1, ENG, ENTREP1, ENTREP3, ESRP2, ESRRB, EXOC3L2, EYA1, F2, FADS3, FAM117A, FAM167A, FAM241B, FAM43A, FAM81A, FAM89A, FAM89B, FAM90A1, FAM9A, FBLN2, FBLN7, FBXL22, FBXO33, FBXO43, FBXW12, FER1L6, FERMT1, FGF14, FHOD3, FIGLA, FN1, FOSB, FOXD1, FOXH1, FOXO3B, FRMD3, FRS2, FSD1, FTL, FUT8, FXN, FZD6, GABRR3, GALNT13, GALNT3, GATA4, GDAP1, GDE1, GDF9, GDPD3, GFRA2, GGA2, GGT6, GLS, GLS2, GLUD1, GLUD2, GNA12, GNA14, GNG10, GNG12, GNG2, GNPNAT1, GPC6, GPR143, GPR158, GPR3, GPR39, GPRASP3, GPX4, GRHL1, GRHL3, GRIA1, GRIK2, GRIN2B, GRM4, GRM7, GUCY1A2, GUF1, H1-1, H1-8, H2AC1, H2AC12, H2AC15, H2AC4, H2BC11, H2BC21, H2BC3, H3C1, H3C2, H3C3, H3C6, H3C8, H4C2, HABP2, HACD3, HACE1, HAL, HAP1, HAX1, HDAC9, HDC, HDDC2, HDDC3, HDHD5, HEMK2, HERC6, HHAT, HHLA1, HINT1, HIPK3, HK2, HNRNPCL1, HPRT1, HPSE2, HRH2, HSD17B4, IBTK, ICMT, IFI30, IGFBP3, IL17C, IL1RAPL1, IL23A, IL23R, INCA1, INCENP, INPP1, INSC, INTS7, IPO5, IQUB, IRAG1, IRAK2, IRF4, IRF6, IRGM, ISCA2, ISL2, ITGA11, ITGA4, ITGA9, ITGBL1, IZUMO1R, JAGN1, JAM2, JPH3, KALRN, KARS1, KBTBD2, KCNJ8, KCNK9, KLF17, KLF2, KLHL23, KPNA7, LAD1, LARGE2, LASP1, LDHAL6A, LEF1, LETM1, LETM2, LEUTX, LHX8, LIMA1, LIN28A, LINGO2, LIPG, LMOD3, LPCAT3, LRP1B, LRPAP1, LRRC17, LRRC7, LRRC8B, LRRK1, LRRTM4, LYPD1, LYPD4, LYPD6, MACC1, MAGEA12, MAGEA6, MAGEB3, MAP1A, MARCKS, MAT1A, MBD3L2, MBD3L3, MBD3L5, MCRIP1, MCTP1, MCTP2, MDGA2, ME1, MED12L, MEMO1, METTL5, MEX3B, MFN2, MGAT4A, MICAL2, MIIP, MIXL1, MLLT3, MLPH, MOS, MPV17L2, MRPL12, MRPL15, MRPL17, MRPL20, MRPL21, MRPL35, MRPL37, MRPL40, MRPL46, MRPL50, MRPL51, MRPL54, MRPL55, MRPL9, MRPS10, MRPS12, MRPS2, MRPS24, MRPS25, MSI2, MSN, MSRA, MTFMT, MTUS1, MTX1, MUC20, MXRA7, MYBL2, MYCBP, MYH11, MYH15, MYH9, MYO1C, MYO1H, MYO7A, N4BP2, NAT1, NAV3, NCALD, NCOA4, NDRG4, NDUFAB1, NDUFAF4, NDUFV3, NEDD9, NEFM, NELL1, NEUROG1, NID2, NKAPL, NKIRAS2, NLGN1, NLRP11, NLRP13, NLRP14, NLRP4, NLRP5, NLRP8, NOL4, NOX5, NPAS3, NR1H4, NRIP1, NRXN1, NTRK2, NUCB1, NUDT1, NUP205, OAS3, ODC1, OGFRL1, OIP5, OLFM4, OPALIN, OR2B6, OR51B5, OR8G5, OSBPL10, OTUD6A, OTX2, OVCH2, P3H2, PABPC4, PABPN1L, PADI6, PAFAH1B1, PARVG, PATL2, PCDH11X, PCP4L1, PCYOX1, PCYT1B, PCYT2, PDCD4, PDCD6, PDCL2, PDCL3, PDE3A, PDE6C, PDE8B, PDE9A, PDGFRL, PDK2, PDLIM2, PDZK1, PEBP4, PFAS, PGF, PHACTR3, PHEX, PID1, PIN1, PITX2, PIWIL3, PKD1L3, PKNOX2, PLAAT3, PLAGL1, PLCL1, PLEK2, PLK1, PLXNA4, PLXNB2, PMPCB, PNP, POLD1, POLD2, POP7, POPDC1, PPEF1, PPIF, PPIL1, PPL, PPP1R14C, PPP1R3A, PPP1R3C, PPP1R3D, PPP2CB, PPP2R2C, PPP4R4, PRAMEF1, PRAMEF11, PRAMEF12, PRAMEF2, PRAMEF4, PRDX1, PRDX4, PRELID2, PRIM1, PRKCH, PRKG1, PRMT3, PRORP, PRPS1, PRR15, PRR5L, PRSS23, PRTG, PSEN2, PSTPIP1, PTCD1, PTGES, PTPMT1, PTPN13, PTPN22, PTPRH, PTPRK, PTPRN2, PTPRR, PTTG1, PXDN, RAB18, RAB27B, RAB2A, RAB34, RAB36, RAD51, RADIL, RAMAC, RANBP2, RANGAP1, RASGRP3, RASSF5, RAX2, RBM46, RBM47, RCAN2, RCBTB2, RELL1, RERGL, RFPL1, RFPL2, RFPL3, RFPL4A, RFPL4B, RFTN1, RFX3, RHOBTB3, RHOT2, RIMKLA, RIT2, RND1, RND3, RNF130, RNF150, RNF157, RNF167, RNF168, RNF180, RNF26, ROBO3, ROBO4, ROS1, RPH3A, RPL11, RPL12, RPN1, RPS19BP1, RPS7, RPUSD3, RS1, RSPH4A, RSPO2, RUNDC3B, S100P, SACK1E, SALL2, SAMD12, SAMD3, SAMD4A, SAXO1, SCARA5, SCCPDH, SCN1A, SDC4, SDHAF3, SDK2, SDS, SELENOW, SEMA5A, SERINC2, SERPINF2, SGCZ, SH2D4A, SH3BP4, SH3BP5, SHC2, SHE, SHROOM1, SIAH2, SIGLEC10, SIRPA, SKOR1, SLC12A3, SLC12A5, SLC12A8, SLC13A3, SLC13A4, SLC16A6, SLC19A2, SLC22A2, SLC23A2, SLC25A39, SLC27A4, SLC27A6, SLC30A3, SLC35B3, SLC37A4, SLC38A6, SLC38A8, SLC3A1, SLC44A2, SLC4A11, SLC4A7, SLC5A11, SLC6A9, SLC75A1, SLC7A9, SLC8A1, SLC8A2, SLC9A9, SLCO3A1, SLCO4A1, SLIT3, SMARCA2, SNCB, SNX8, SOAT1, SORBS1, SPAG5, SPAG6, SPIN3, SPRY1, SQOR, SRM, SRSF8, SSR3, SSRP1, SSX1, ST6GAL1, STK39, STMN1, SUSD2, SV2B, SYK, SYNGR2, SYT16, SYTL3, TAC1, TACR3, TAFA2, TAFA5, TANC2, TBC1D17, TBL1XR1, TBX5, TCAF1, TCL1A, TDRD1, TECR, TECTA, TENT5C, TERT, TEX261, TFAP2D, TFCP2L1, TFR2, TGM4, TGM7, THBS2, THBS4, THEMIS, THRB, THSD7A, TIFA, TIGIT, TIMM13, TIPRL, TK1, TLE1, TLE6, TMC7, TMED10, TMED3, TMEFF2, TMEM106A, TMEM123, TMEM125, TMEM132B, TMEM132D, TMEM154, TMEM163, TMEM179B, TMEM200A, TMEM33, TMEM37, TMX2, TNFRSF1B, TNIK, TNNC1, TOGARAM2, TOMM6, TP63, TPRX1, TRARG1, TRHDE, TRIAP1, TRIM36, TRIM42, TRIM45, TRIM48, TRIM62, TRIM77, TRPV4, TRPV6, TSC22D3, TSEN54, TSLIG3A, TTYH2, TUBA4A, TUBA4B, TUBB8, TUFM, TUSC3, TXNRD1, UBQLN4, UBTFL1, UCHL1, UGCG, UGDH, UNC13C, UNC5C, UNC93A, UPP1, USP29, USP35, USP43, USP44, VAPA, VAV3, VIL1, VLDLR, VPS25, VPS39, VPS4A, VTCN1, WDR38, WDR5, WEE2, WLS, YY2, ZAR1L, ZBTB16, ZCWPW1, ZDHHC9, ZFAT, ZFP28, ZFPM2, ZHX3, ZIM2, ZNF25, ZNF483, ZNF576, ZNF655, ZNF679, ZNF705A, ZP1, ZP2, ZP3, ZP4, ZSCAN4

Column: mmc15.xlsx-46genes-Unnamed_0
Caption: Supplemental Table S3
Genes (8): CDH1, EHMT2, HP1BP3, KMT2D, SMARCA4, SMARCA5, TACSTD2, ZGLP1

Column: mmc15.xlsx-46genes-Gene_name
Caption: Supplemental Table S3
Genes (40): BPTF, CD9, CDX2, CRIPTO, CXCR4, DNMT1, DNMT3B, DPPA3, EED, EHMT2, EZH2, FN1, JARID2, KDM3B, KLF5, LAMC1, LEFTY2, LIN28A, LMNB1, MAPK1, MBD3, MCRS1, NANOG, POU5F1, PRDM14, SALL4, SMARCA4, SMARCA5, SOX2, TACSTD2, TAF1, TEAD4, TERT, TET1, TET2, TET3, TFCP2L1, THAP11, WDR5, YAP1

Column: mmc15.xlsx-46genes-Unnamed_2
Caption: Supplemental Table S3
Genes (38): BPTF, CD9, CDX2, CRIPTO, CXCR4, DNMT1, DNMT3B, DPPA3, EED, EP300, EPCAM, EZH2, FN1, JARID2, KDM3B, KLF5, LAMC1, LEFTY2, LIN28A, LMNB1, MAPK1, MBD3, MCRS1, NANOG, POU5F1, PRDM14, SALL4, SOX2, TAF1, TEAD4, TERT, TET1, TET2, TET3, TFCP2L1, THAP11, WDR5, YAP1
